Paper: PMC8440872
Source: Rummagene, which extracts columns of genes from supplementary tables. Genes are given as human symbols even where the study used another organism, and not in the table's order.

Column: Data_Sheet_1.docx-4-Description_of_SNP; Data_Sheet_1.docx-5-Model; Data_Sheet_1.docx-7-SNP_information; Data_Sheet_1.docx-8-SNPs_information; fgene-12-690335.nxml--SNP_information
Caption: to measure specific variables changed over time and recoding for analysis is available in **Supplementary Table 1**  Click here for additional data file
Genes (5): MTCH2, MRPS22, FTO, PAX5, MC4R
